Paper: PMC3206866
Source: Rummagene, which extracts columns of genes from supplementary tables. Genes are given as human symbols even where the study used another organism, and not in the table's order.

Column: 1752-1947-5-516.nxml--Gene
Caption: obtained from the GF to study the methylation status of the 49 CpGIs (Table **1**)  CpG Islands analyzedRASSF1RB1STK11THBS1TIMP3VHLWT1
Genes (6): CD44 ATM CASP8 BRCA1 APC BRCA2

Column: 1752-1947-5-516.nxml--Gene_1
Caption: obtained from the GF to study the methylation status of the 49 CpGIs (Table **1**)  CpG Islands analyzedRASSF1RB1STK11THBS1TIMP3VHLWT1
Genes (8): ESR1 CHFR DAPK1 GATA5 FHIT CDH13 GSTP1 HIC1

Column: 1752-1947-5-516.nxml--Gene_2
Caption: obtained from the GF to study the methylation status of the 49 CpGIs (Table **1**)  CpG Islands analyzedRASSF1RB1STK11THBS1TIMP3VHLWT1
Genes (6): IFI27 CADM1 MGMT TP53 MRPL28 MLH1

Column: 1752-1947-5-516.nxml--Gene_3
Caption: obtained from the GF to study the methylation status of the 49 CpGIs (Table **1**)  CpG Islands analyzedRASSF1RB1STK11THBS1TIMP3VHLWT1
Genes (6): RASSF1 PAX5 PYCARD ARHGAP24 PTEN PAX6

Column: 1752-1947-5-516.nxml--Gene_4
Caption: obtained from the GF to study the methylation status of the 49 CpGIs (Table **1**)  CpG Islands analyzedRASSF1RB1STK11THBS1TIMP3VHLWT1
Genes (7): RASSF1 VHL WT1 STK11 THBS1 RB1 TIMP3
